Paper: PMC11590243
Source: Rummagene, which extracts columns of genes from supplementary tables. Genes are given as human symbols even where the study used another organism, and not in the table's order.

Column: 13072_2024_561_MOESM3_ESM.docx-0-Primers
Genes (11): GAPDH GDPD2 SKA3 MAFB NEGR1 RBMS3 POLQ CMBL ATOH8 IRF8 TMEM119
